Paper: PMC6526173
Gene lists read by software from the paper's tables and supplementary files (Rummagene). Names were converted to human gene symbols, whatever the organism studied; row order is not kept.

Column: ott-12-3545.nxml--Gene_symbol
Caption: TYMS, ECT2, COL1A1, SPP1 and CDCA5 with high degree of connectivity as hub genes (**Table 3**)  The full name and functional roles of hub genesPTTG1CDCA5TYMSECT2COL1A1SPP1
Genes (6): CDCA5, COL1A1, ECT2, PTTG1, SPP1, TYMS
